Paper: PMC10683830
Source: Rummagene, which extracts columns of genes from supplementary tables. Genes are given as human symbols even where the study used another organism, and not in the table's order.

Column: 23-0717.nxml--Aircraft_ID
Caption: and the US Centers for Disease Control and Prevention N2 primer/probe for SARS-CoV-2 detection (**Table**)  Sequencing results for SARS-CoV-2–positive wastewater samples in study of SARS-CoV-2 variants BQ.1 and XBB.1.5 in wastewater of aircraft flying from China to Denmark, 2023*AC1AC2AC3AC4AC5AC6AC7AC8AC9AC10AC11EC§
Genes (9): ADCY5, ADCY3, ADCY4, ADCY2, ADCY8, ADCY7, ADCY6, ADCY9, ADCY1
